Source: Rummagene, which extracts columns of genes from supplementary tables. Genes are given as human symbols even where the study used another organism, and not in the table's order.

Genes (12): KL FGFR4 FGF23 VDR FGFR3 CYP24A1 CYP27B1 GC CYP2R1 FGFR1 CYP27A1 FGFR2
Column: metabolites-12-00729.nxml--Gene
Caption: DNA in total RNA samples was checked by PCR amplification with beta-actin (ACTB)-specific primers (**Table 3**)  Primer sequences, annealing temperatures and resulted fragment sizesCYP2R1CYP27A1CYP27B1CYP24A1GCVDRFGF23FGFR1FGFR2FGFR3FGFR4KLRPL32 ***ACTB

Paper: PMC9413461
